Source: Rummagene, which extracts columns of genes from supplementary tables. Genes are given as human symbols even where the study used another organism, and not in the table's order.

Genes (610): GYG1 PYCARD DCXR PSMC3 SCP2 MRC2 LAMB2 CALB1 PTER CSNK2A1 RRP12 RBM3 EIF2S1 RPL32 HLA-DRA ANXA1 ASL PRDX6 RPL23 BDH1 PPP1R12A HSP90B1 BPNT1 EIF5A SBDS AGRN CFL1 SPTA1 PSMA2 GLO1 NDUFA9 IST1 GNAI3 MICOS13 HMGN2 ELOB AMT EIF3C A1BG AMBP DIAPH1 PPP1R8 RAB13 AGPS HMGA1 PRKAA1 HPX PAFAH1B2 POSTN USP5 SAT2 ENPP6 HLA-DPB1 CSTB SULT1C2 C6 RPS5 OGN UBAP2L PRKAG1 PAXX NAPA SLC25A20 SOD3 PRUNE1 RPS10-NUDT3 SDR39U1 RGN AMDHD1 CA2 CDIPT SEC11A EPB41L2 SERPINF1 FBLN5 USP14 ABHD6 RPL37 C11orf52 RPL27 DNAJB11 CDS2 UBE2G1 FTH1 SETD3 DDX3X TPM4 ANG HINT1 TRAPPC5 SCRN1 PAFAH1B3 CFHR1 MPC2 VPS45 MNAT1 M6PR SNX5 LGALS2 HGD TMED9 HBD MPST GCSH UGT2B17 AHSG VDAC1 MTHFD1 COPE RAI14 BDH2 KCNJ16 LMNA SSR4 SET CALR NUDT3 GC G3BP2 RAB3IL1 PDIA4 CYP51A1 SMS APMAP EPCAM PSMD12 QDPR ALAD PDIA3 PDZK1 SAR1A MCTS1 HNRNPA2B1 ACAD9 DNPH1 HAAO CTH MYO15B TGFBI PIP4K2C GGACT ATP5F1D HBB NAPRT ZRANB2 PSMB8 NQO2 GALM PRKDC ASPA ENOPH1 APEH RCC2 SLC4A1 G3BP1 PHLDB2 GALK1 SLK LYRM1 B2M MT-CO2 AGT COL6A3 APOC3 DDX6 TAF15 WFS1 HDAC6 RPS3A SLC25A12 AFM IGF2R CA1 DPYS CENPV SMARCA5 CAT ATP1B1 RENBP DDX39B RABEP1 ALB KRT7 SF1 ARHGDIB SNX2 FOXRED2 SF3B2 ALDH1A1 ERAP1 TKFC WNK1 SNX12 PPIF PRKAB1 RMDN1 KHDRBS1 ALDH9A1 AKR1A1 S100A10 FAH ERGIC1 ERH DCN TTC38 LAMA4 NDUFB7 AP2B1 REEP6 CNP PGK2 UBE2L3 FXR1 PNP DDRGK1 TARDBP CAPRIN1 MATR3 NPC2 SEPHS2 S100A4 SND1 RALY FN3KRP RPSA AKR1C3 HNRNPH3 NDUFA10 FASN MARCKS USP10 AGPAT5 FHIT H1-5 CRYM PCYT2 SNRNP200 ALDH2 PCBD1 CORO1A PPP1R7 CLRN3 DPEP1 GALE DDT COA4 ACAD10 MRPS22 AP1G1 PRPS2 LAMP1 SLC22A4 PEDS1-UBE2V1 PDIA6 COX17 MISP3 CBR4 SEC23IP HNRNPL YTHDF3 POP1 NUDT2 DDX46 CDK5RAP3 COX5B DEPTOR DENR ACTN4 HNRNPUL1 PGD ASPDH SNX3 CWC15 ATP1A1 VAMP3 ALDH18A1 GORASP2 TIMMDC1 SUOX IGFBP7 PTDSS2 FTL BOLA2-SMG1P6 DNM1L RAB5C SSR1 RPL22 CFD SLC2A11 ECHDC2 PSME3IP1 COL5A2 MRPS11 SERBP1 SNX4 KIF3C GOT1 TCEA1 CERT1 PMVK CIRBP ARPC2 AIF1L DHX36 TPP1 RNF213 NSFL1C HDDC2 NPL RPL17-C18orf32 KPNB1 TPM3 FECH EIF2S3 PUF60 NDUFB9 MCEE NT5C ARSB TTC21B CP GSS PML RBMX PCBD2 MIMS1 ILF3 HDDC3 PTPRC SAFB EEF1B2 HLA-B SOD2 RAB1A PDLIM1 TMEM109 SDSL HNRNPA0 NACA H1-3 CMPK1 HNRNPR APOA4 RBM14 VBP1 FBL SPR APRT SERPINA3 LMNB1 COASY NDUFB8 RBP1 CUTA HNRNPC SCRN2 LNPEP TRA2B DDC RPS12 CAPNS1 SRPRB COL1A1 GBE1 PLEKHA6 DNM2 HMGN4 COX11 NDRG1 VDAC3 CAPS BST2 SLC25A4 GPX4 HMGN1 DDB1 METTL26 F13A1 CCDC50 ARF6 GOLGA3 CYB5R3 HNRNPD SACM1L PDHB HPD SERPINB1 H2BC11 RBM39 GMPR2 CLPP VTI1B COL1A2 PLAA ESPN OPLAH AEBP1 TGOLN2 CRYBG3 HRG OXSR1 ARL1 UBA1 SULT1A1 C9 TBCA SORBS2 SORD EIF4A3 PSMA5 PDXK RPS13 LDHB PSMD7 HECTD3 SF3B3 ITSN2 TLN2 SRSF10 LSM12 HTT RPS16 FXYD6-FXYD2 MCCC1 ST13 ECI1 CHI3L1 TALDO1 OXCT1 PSMC4 LETM1 CTTN SLC35F6 KHK QPRT HLA-DRB1 CPNE3 COL6A1 RAP1B ASPSCR1 RAVER1 SRRT VIM BLVRB RPAP1 RPL13 ACY3 GANAB KNG1 ADIRF WDR44 XPNPEP1 HDHD3 AKR7A2 SRSF5 SPTLC1 PLPBP GAR1 COL5A1 ASRGL1 SEC22B GGCT CBR1 COPG1 SLC5A10 SERPINH1 SRSF1 HNRNPUL2 GAMT H2AC6 PFKP BRD4 SLC5A1 GDI1 CPQ EMC4 NOS3 CTSS NUP62 HNRNPA1 SLC12A1 GET3 VIL1 UTRN EIF2S2 NAXE CNN3 S100A11 CALU MIF UCHL5 CDC5L ACOT4 ANXA5 HCLS1 FKBP2 HMGCL EGLN1 LTBP2 CAMK2D GRHPR PRSS1 ADAM10 NOLC1 XPNPEP2 NDUFB11 PRPF40A PCMT1 BASP1 SLC37A4 TPI1 GPT ALDH1L1 GHDC GLOD4 CAPN1 HNRNPAB PRPF19 MPC1 CDH16 SH3BGRL2 HMGB3 TJP2 RAB14 SYNCRIP SUPT16H COMTD1 RBP4 RAN PNPO ADPRS ADNP LRRC59 LYZ FUS HLA-DQB1 RNASE4 SEC61A1 DPT SRR UBAC1 LCP1 ZC3H18 SRSF6 NAGLU SDHAF4 IDNK RAPGEF3 MIA3 MRPS23 PAFAH1B1 MFF NDUFB5 TF ILF2 CKB EHD1 PSMD8 SOD1 PSMD13 MOV10 UCHL1 DGLUCY ABHD14A-ACY1 UQCRH ACSS1 PGAM1 SART3 CST3 MYO1D SPTB DBI AASS PKLR RARRES2 SRP14 PGK1 SLC22A11 ATIC TSN RAB32 BLMH MYL12A VPS33B PLEKHG2 HDGFL3 TPMT ACAT2 CDC42 CHMP4A CXXC1 CRYL1 ATP6V1B1 RAB8B HNRNPA3 TNC UROD VPS29 RPN1 DDX17 EWSR1 RACK1 HAGH EFEMP1 S100A6 PPIB NUDT21 ITIH2 PDCD5 SCFD1
Column: Table_1.xlsx-Table_S6-Unnamed_1
Caption: 800-1350 proteins were identified and quantified with high confidence in each individual sample ( **Supplementary Table S1**)  Click here for additional data file

Genes (594): EIF3H HNMT ACAA1 UQCRH RPL17-C18orf32 KNG1 ANXA6 CNN1 ARPC2 HBD SHMT2 HPX FCSK SPTB CIRBP PALM3 NDUFS2 MYDGF NUCLEOLIN B2M SLC25A20 CKB RBKS SNRPD2 EIF3J TMED9 CRYM SRP9 HINT1 GALM CCT7 TXNDC17 MYL9 RPS7 RPL34 HNRNPD HMGA1 MARCKS RPL8 CCDC6 LMAN2 ACAD11 DHX15 GIMAP1 PTER KRT9 CTSD MPC1 LCP1 LYZ DBT GNAS BCKDHB GIPC2 DPYS BHMT ANXA3 MDH2 P4HB CRYL1 SPART RPS24 BPHL OGN GSN HLA-DQB1 CDH6 KRT7 RPS6 AKR1A1 TIMM50 NONO SPTAN1 ALB AIFM1 PNPO COL1A1 SLC2A5 HACL2 HDHD3 LAMTOR5 SUCLG1 AMN GHDC GSR PFDN2 HRG GSTA1 FDXR HSD17B8 SYNCRIP PSMB3 SOD2 SNX4 SLC5A2 SDHB CHID1 ATP6V0A1 UBA2 H1-4 EIF2S1 AK2 ADH6 NDUFA10 BHMT2 RPS10-NUDT3 BCLAF1 MAT2B EFHD2 ETFDH RPS16 DNAJB11 SLC25A11 HNRNPDL ANPEP CNP AKAP12 NDUFS1 RPS13 DHRS4 HGD ISOC2 RGN PDIA4 EWSR1 EEF1B2 LIN7C GRPEL1 RPS27A RAB32 GSTT1 ATP6V1B1 ORM1 NDUFB5 GATM SLK NDUFA13 CAPZA2 APOA4 ACP1 SLC22A8 IARS2 APOC3 CDH16 CGNL1 STOM RPSA DCN CYB5A MT-CO2 DLAT ECHDC2 TMT1A HSPD1 HNRNPA0 MPRIP FUS PACSIN3 FMO1 XPNPEP2 EIF4A3 RPS19 RPS11 HIBCH IMMT ALDH1L1 GDI2 MAOA SRSF4 AKR7A2 MACROH2A1 HBB YBX1 AKR1B1 HMGN1 PGK1 PDXK VIL1 RPS3 DCXR GNAI3 ANXA5 CRAT SLC25A13 DPEP1 RPL24 HMGN2 POLDIP2 H1-5 ATP6V1H PRDX6 MOGS PTGES2 RPS12 GALK1 RPS9 RALY TPM4 FAHD1 BKGD S100A13 CD99 ASL MCCC2 POLR2H IDH3G KRT19 DPP4 TFAM FASTKD4 SOD3 LDHD AASS GLYAT DECR1 BANF1 SRSF7 TKFC BST2 GK RPS2 DNAJC11 ARPC4-TTLL3 PCCA ABHD14A-ACY1 UQCRC2 FTH1 COL6A3 NDUFC2 RPL11 HNRNPH3 CDV3 FABP1 PODXL LGALS2 TXNL1 CYP27A1 FAM162A AOC1 SSR4 RPL23 ACSS3 OPA1 PRKAR1A HNRNPM ACADSB COL18A1 DENR RPL19 ALAD PGM2 MRPL47 S100A1 RPL35 GPT NDUFS8 RBMX JCHAIN CALR ARHGAP1 HNRNPC EEF1A1 DDOST SEC31A TNPO2 EPB41L1 CBR1 ECHS1 CYB5R3 MYL12A SLC13A3 SLC25A1 PRODH2 HNRNPAB NPM1 SULT1C2 FARSB UBE2K TMED10 SPR ARPC3 AUH PCK2 EIF3B PGAM1 COX5A HIBADH NIT2 CRIP1 GSTA2 SDHA HSPA4 SFXN2 SRP68 KRT1 SPRYD4 GDI1 SFXN1 H1-10 TTC38 CPNE3 COX4I1 BDH2 PCCB DDX5 NQO2 MGST1 SRSF1 ACSM2B CALB1 TMEM43 G3BP2 ACAT2 TES RAB5C NDRG1 SCCPDH UGDH ALDH9A1 LGALS3 APOD KRT2 HOGA1 CCDC93 HAGH ADH1B PDLIM2 GLO1 RPL6 TST HTATSF1 PYCARD ACE GGACT SRSF3 AKR1C3 COX5B MME S100A11 CA2 NPEPPS ALDH1A1 RACK1 AK3 RPL32 HSP90B1 EEF1D VAMP8 AP2A2 ALDH4A1 MTARC2 TPI1 MAT2A SERBP1 GGCT PML GMFB MAPT KRT8 SLC47A1 KHDRBS1 QDPR SF3B2 NDUFA2 AP1S1 DDAH1 APEX1 AHSG ALDH5A1 LGALS1 MYL6 PTPRC COX6C FTCD ASPDH HNRNPA2B1 FARP1 RPL3 HNRNPA1 COX7A2 ABHD10 LONP1 EML4 PECR APOH SEPTIN9 PCBD1 CST3 RPL5 ATP1A1 EMILIN1 MCCC1 PFKM ATP6V1A ACSF3 ACOX2 SF3B1 HLA-DRA TMT1B AGXT2 SLC26A1 PALLD PSMB4 PSMD8 LDHA KHSRP UBAP2L TRAP1 ACAT1 ATP1B1 HIP1R QPRT RPL13 YWHAH NDUFS3 GOT1 RAP1B NAT8 RPS8 MRPS18A ZC3H15 HADH RPL30 LRRC59 COL6A1 ST13 TCEA1 RAC1 PSME1 STX3 PEPD GBE1 SNX3 PRDX5 RPL22 ANK3 H1-3 NPL RIDA HNRNPA3 SUCLA2 RPL4 MAOB STT3B CDC42 CCDC22 HSPA4L ARHGDIB SPTBN1 PDIA3 RBM14 PLG PARP1 ARL3 RPLP2 PMPCA ANXA2 RAB1A RBPMS HNRNPR A2M RAB14 L2HGDH RPS18 FAH PLEKHA6 HEXB SLC22A6 HSD11B2 RAB18 CBR4 PPP1R12A PFN2 RENBP F13A1 NDUFA3 SHMT1 IGF2R SLC25A3 GMPPA MIOX NAGK LMNB1 SDF4 AHCY RPS14 NAGLU PLPBP CYCS DDX1 SEPTIN11 FABP3 SND1 PKLR COL1A2 ACSS1 H2AX GLOD4 RPN1 RPS4X H2AZ1 S100A4 PSMA5 PYM1 IDH1 RAP2B XRCC6 TMED2 PNP APOL2 HYOU1 FH DDC SAT2 KCTD12 SORD H1-2 ACTR3 ACADS LPP ACTN1 THY1 PPIB PACSIN2 PLXNB2 PLBD2 AKR7A3 ATP6V1G1 GSTM3 SSB GBP1 APEH SUOX TGM2 SEPTIN8 TMEM109 HMGN4 SERPINB6 ERH SCARB2 CARHSP1 CCT2 TCP1 HP1BP3 OPLAH ANXA1 SCPEP1 TXNDC5 ACSM2A CRYZ NNT PHGDH VIM RPL29 UGGT1 TARDBP MACROD1 EFEMP1 PSAT1 EEF1G EEF2 IGFBP7 ADH5 PCYT2 DYNC1I2 TPM2 GLUD1 TMED4 DDRGK1 UQCRC1 TAF15 ARL8B OXCT1 CCDC50 SCRN1 HSPE1 ALDOA SPTBN2 RPLP0 MATR3 PDIA6 SUB1 DLD TRA2B GIMAP4 KHK SRSF10 PEBP1 IDH2 STIM1 KGD4 LGALS3BP GAR1 ARPC5
Column: Table_1.xlsx-Table_S6-Unnamed_12
Caption: 800-1350 proteins were identified and quantified with high confidence in each individual sample ( **Supplementary Table S1**)  Click here for additional data file

Genes (214): TOMM20 VDAC3 SLC25A20 PGM2 EPB41L1 TPMT EIF3H DNAJC8 TALDO1 EPHX2 DDX17 BDH1 ARF5 VPS29 SEPTIN11 PAWR RPL6 PODXL ARHGDIA LPP ACP1 SERPINB6 TPT1 ALDOA HAAO VWA1 TXNRD1 SDSL LMAN2 CAT SRP68 DDX3X APOH MIOX DDX39B RPL4 DPT TMT1B RPS27A COASY AMN DNM2 SPTBN2 NDUFA3 RPL5 CDC37 GALE ENAH ANPEP FXR1 RAN DDRGK1 ST13 APRT SORBS1 YBX1 SPART KHK RARRES2 HRG BOLA2-SMG1P6 ALDH4A1 POSTN PRDX5 HSD11B2 CP CAPZA2 PEDS1-UBE2V1 HIBCH ADIRF UROD ATP6V1A AK3 MAOB APOD ASPDH MAP7 NAGK SLC67A1 CRYZ ARHGEF1 HNRNPA1 SLC2A5 GATM EMILIN1 YTHDF3 ELAVL1 SF1 PRKAA1 CD99 SLC25A3 ZC3H15 SND1 NAGLU RPS24 COL6A3 CKB HBD LIN7C ANXA3 AFDN SLC22A8 PECR ADAR MICOS13 CLIP1 HMGCL SDHB RPS13 ILF3 GMPPA CALB1 CPQ ENPEP MGST3 USP14 TRA2B SNX2 MAT2B DDOST SRRT EIF5A NAPA IARS1 AP1S1 CDS2 NDUFB11 PPP1R7 SCFD1 BLVRB RPLP0 EIF3E SRSF7 S100A6 KHSRP TGFBI CCDC93 DNAJA2 HNRNPA0 MOGS ARPC3 CNN3 SFXN2 COL6A2 FABP1 EIF2S1 ACY3 LGALS1 KPNB1 NECAP2 SLC47A1 HYOU1 SLC22A6 TF PRDX3 GRPEL1 GGCT MAOA FBL NSFL1C PACSIN2 SERPINB1 PFN2 PCBD1 USP5 BGN ACSM2B L2HGDH EML4 CYRIB MYL9 ECH1 ACAD10 GSN H2AC6 RPL35 CSTB COPE CSNK2A1 SRSF3 GC STX4 TXNDC17 SEC31A ALDH9A1 PPP1R12A ACAT2 SRSF4 PRODH2 RPL24 NDUFS2 AKR1B1 ATP5PD SLC5A10 SERPINA3 NDUFB6 FECH PALM3 LETM1 GNAS TNC DGLUCY CANX SNRPD2 CAPN1 MTDH UGGT1 CDH6 RPL11 AUH PPIA AP1G1 PAFAH1B1 TMED10
Column: Table_1.xlsx-Table_S6-Unnamed_23
Caption: 800-1350 proteins were identified and quantified with high confidence in each individual sample ( **Supplementary Table S1**)  Click here for additional data file

Genes (106): LYZ GAMT DPT CRYM GALK1 ASPA TF NQO2 APOC3 PNP EHD1 PDXK TGFBI ECHDC2 DDC NDUFB5 FHIT ST13 COL1A2 GALE OGN SLC37A4 TKFC ARF6 DCXR GRHPR PNPO FTL CALB1 SORD HAAO RBP4 RBMX PDHB SET MT-CO2 VIM NDUFA9 EIF4A3 HBB COL6A3 CA1 LDHB KHK AKR7A2 DNPH1 RPN1 BDH2 SDR39U1 LAMP1 LMNA SCRN2 CBR4 HLA-DRA DCN QPRT HPD ALAD HNRNPA1 ACY3 CRYL1 HAGH GLO1 HBD CA2 GLOD4 HPX ATP1B1 PRPS2 SUOX ATP6V1B1 POSTN XPNPEP2 FTH1 CKB QDPR PSMA2 COL6A1 FECH PGAM1 APOA4 HNRNPA3 ASL GDI1 APEH ASPDH HDHD3 GSS HNRNPUL2 CST3 MATR3 CBR1 SERPINH1 NAPRT FAH SOD3 TNC ANXA1 RENBP SPR BLVRB EIF2S1 TTC38 LCP1 COL1A1 GALM
Column: Table_1.xlsx-Table_S7-Unnamed_2
Caption: 800-1350 proteins were identified and quantified with high confidence in each individual sample ( **Supplementary Table S1**)  Click here for additional data file

Genes (154): HOGA1 ST13 SFXN2 CBR4 PPIB HNRNPA3 CYB5A PCCA CALB1 ABHD10 SPR RPS13 ARPC2 GLYAT RPS3A SET ACOT13 LYZ PDIA6 TGM2 CTSD LCP1 HSD11B2 TMED2 MAOA RPS18 GSN GRHPR BDH2 DHRS4 RPL3 HPD RAB14 COL6A1 CRYL1 ADH6 DNPH1 OGDH ECHDC2 LMNB1 ANXA1 ISOC2 MTARC2 RPS3 TST AKR1A1 NAGLU RENBP RPS16 F13A1 DPEP1 ZYX COX4I1 SHMT2 MTCH2 EEF2 ACSM2A CRYM AHCY PRODH2 ACAT1 FBP1 ANXA3 RPL12 RPS2 H4C1 ATP6V0C PTPRC SHMT1 RPL13 ATP1B1 DCN NDUFA9 GANAB REEP6 NPEPPS NDUFS8 MAT2A HAGH HGD PGM1 QPRT COL1A1 COL18A1 AKR7A2 HBB HNRNPA2B1 KRT18 FABP3 GRPEL1 UQCRC1 RPL26 VARS1 NAPRT RPN1 SUOX BPHL KHK TPM4 LDHD EIF4A3 SOD2 CST3 NDUFA13 SAMHD1 CRAT GALM ACOX2 MACROD1 KRT19 RBMX ATP6V1B1 VIL1 SEPTIN9 GNAI3 NAT8 ALDH4A1 FAHD1 RPLP2 TXNDC5 DPYS PCK2 SPRYD4 PALLD ACE KRT8 APOA4 HBD GOT1 ACAA1 HNRNPDL HINT2 CIRBP AUH AKR7A3 HP1BP3 HNRNPK DDAH1 SLC25A10 RPL31 HNRNPA0 AQP1 DCXR HPX VAMP8 HNRNPH3 VIM MAOB ACAD11 UGDH FAH CRYZ KGD4 F9
Column: Table_1.xlsx-Table_S7-Unnamed_13
Caption: 800-1350 proteins were identified and quantified with high confidence in each individual sample ( **Supplementary Table S1**)  Click here for additional data file

Genes (40): HNRNPA0 SEPTIN11 DDOST FABP1 RPL24 DDX3X MAOA RPS13 SFXN2 KPNB1 ANPEP TMED10 RPL11 GSN ACSM2B GATM TRA2B ANXA3 ARHGDIA USP5 EMILIN1 NAGK HMGCL EIF5A RPL4 SND1 CALB1 HIBCH BLVRB POSTN FECH RPLP0 YBX1 RPL6 DPT SERPINB1 ALDH4A1 NSFL1C EPHX2 ARPC3
Column: Table_1.xlsx-Table_S7-Unnamed_24; Table_1.xlsx-Table_S10-Unnamed_2
Caption: 800-1350 proteins were identified and quantified with high confidence in each individual sample ( **Supplementary Table S1**)  Click here for additional data file

Genes (60): SLC37A4 VIM COL6A3 SERPINH1 HLA-DRA SUOX HNRNPA3 COL1A2 ANXA1 SOD3 CALB1 LYZ SET DCN GALE RPN1 FTH1 HBB PDXK EIF4A3 RBP4 HAAO NDUFB5 BDH2 QPRT APOC3 LCP1 TGFBI CST3 EIF2S1 RBMX HNRNPUL2 NQO2 LMNA CA1 COL6A1 ATP1B1 CA2 TF CRYM SPR COL1A1 HPX HAGH FAH HNRNPA1 SCRN2 DPT POSTN DDC GSS FHIT FTL CBR1 HPD SDR39U1 TTC38 GALK1 GRHPR ST13
Column: Table_1.xlsx-Table_S8-Unnamed_3
Caption: 800-1350 proteins were identified and quantified with high confidence in each individual sample ( **Supplementary Table S1**)  Click here for additional data file

Genes (89): NDUFA9 SCRN2 HBD CBR1 MATR3 RPN1 QPRT COL1A1 PDXK DCXR HAAO ARF6 HPX EIF4A3 PNP CKB CA1 HNRNPA3 OGN GDI1 AKR7A2 FECH APEH CBR4 ACY3 CA2 RBP4 BLVRB ANXA1 FTH1 ECHDC2 RENBP HNRNPA1 RBMX EHD1 SORD TNC PSMA2 ATP6V1B1 GLO1 DCN FHIT SERPINH1 LAMP1 TGFBI NDUFB5 LCP1 CRYL1 CALB1 BDH2 DNPH1 PNPO COL6A1 QDPR ALAD ASL COL1A2 APOA4 HPD GLOD4 FAH GALM COL6A3 XPNPEP2 SLC37A4 LMNA PGAM1 HNRNPUL2 FTL CRYM NQO2 HLA-DRA POSTN GALE HBB GSS GRHPR DPT DDC TF CST3 ATP1B1 LYZ HDHD3 SET GALK1 PDHB ASPDH KHK
Column: Table_1.xlsx-Table_S9-Unnamed_2
Caption: 800-1350 proteins were identified and quantified with high confidence in each individual sample ( **Supplementary Table S1**)  Click here for additional data file

Genes (23): HIBCH NAGK DDX3X ALDH4A1 ANPEP ARHGDIA USP5 ARPC3 FECH YBX1 KPNB1 BLVRB HMGCL GATM CALB1 MAOA EIF5A GSN EPHX2 RPS13 RPL11 SERPINB1 FABP1
Column: Table_1.xlsx-Table_S15-Unnamed_9
Caption: 800-1350 proteins were identified and quantified with high confidence in each individual sample ( **Supplementary Table S1**)  Click here for additional data file

Paper: PMC9939643 (part 2 of 2)
